Paper: PMC12468402
Source: Rummagene, which extracts columns of genes from supplementary tables. Genes are given as human symbols even where the study used another organism, and not in the table's order.

Column: cancers-17-02952.nxml-Table_2-Unnamed_0
Genes (16): ARID1A, ATR, BCL2, BLM, BRAF, BTK, CREBBP, EZH2, FGFR1, KMT2A, KMT2D, RAD50, STAT6, TCF7L2, TNFRSF14, TP53
